Paper: PMC9169220
Gene lists read by software from the paper's tables and supplementary files (Rummagene). Names were converted to human gene symbols, whatever the organism studied; row order is not kept.

Column: JCLA-36-e24362.nxml--Description
Genes (30): CCR7 CCR8 CD2 CD3E CD68 CD79A CD8A CD8B CTLA4 GZMB IL10 IL13 IL17A IL21 IRF5 KIR2DL3 KIR2DL4 KIR2DS4 KIR3DL1 KIR3DL2 KIR3DL3 LAG3 MS4A4A STAT1 STAT4 STAT5A STAT5B STAT6 STIM1 VSIG4
